Paper: PMC12025125
Source: Rummagene, which extracts columns of genes from supplementary tables. Genes are given as human symbols even where the study used another organism, and not in the table's order.

Column: biomedicines-13-00859.nxml-Table_1-Gene
Genes (12): KIF12, KIF13B, KIF18B, KIF1A, KIF21B, KIF23, KIF25, KIF26B, KIF5A, KIF5C, KIFC2, KIFC3
